Gene lists read by software from the paper's tables and supplementary files (Rummagene). Names were converted to human gene symbols, whatever the organism studied; row order is not kept.

Genes (392): AASDH ABHD17A ACADVL ACIN1 ACO2 ACTR6 ADAM8 AGPAT2 AGRN AHNAK2 ALG8 AMACR ANKRD11 ANKRD26 ANO7 AP1G1 APCDD1 APH1B APLF ARHGAP11A ARHGAP33 ARHGEF37 ARV1 ASB16 ATAD5 ATIC ATP2C2 ATP9B ATR AVEN AZGP1 B3GNT9 BARD1 BBS10 BBX BMAL1 BRCA1 BSPRY CAPN12 CAPS CARD14 CARD6 CCDC146 CCDC66 CCDC78 CCDC9 CCPG1 CD163 CD44 CD93 CDK5 CEBPZ CELSR3 CEMIP CEP164 CEP290 CEP70 CEP83 CERS2 CGN CHD3 CHD6 CHPF2 CLCA1 CLIC6 CLPX CNGA1 COL15A1 COQ5 COQ8B COQ9 CPNE3 CTU2 CWC27 CXXC1 CYP2W1 DCST1 DDX42 DEMA1 DGAT2 DLC1 DLL4 DMBT1 DMRT2 DMXL1 DNAH1 DNAJC30 DNASE1L2 DNTTIP2 DOCK11 DPH7 DSP DYM DZIP3 E2F4 ECM1 EEF1D EEFSEC EFHC1 EGLN2 EIF2AK4 ELP1 ELP2 ENO2 EP400 EPB41L5 EPPK1 EPRS1 ERBB2 ERBB3 ETV4 EVPL EXD2 EXD3 EXOC3 EXPH5 FAM193A FAM193B FAM3B FANK1 FASTKD4 FAT1 FBXO11 FCGBP FLII FMNL2 FRG1 FUBP3 GALNT8 GCC2 GCOM1 GEMIN4 GFM2 GIGYF2 GNA15 GPRIN3 GRSF1 GSK3B GTPBP8 HDAC3 HEBP2 HJURP HLA-C HMGN1 HOXB8 HPF1 ICAM1 ICE1 IFI35 IFITM3 IFT140 IKZF5 IL17RC IL27RA IMPG1 INPP5D ITGA2 ITPR3 JADE1 JAG2 JMJD1C JUN KANK1 KANK3 KDM1B KDR KIF13A KIF20B KLK11 KLK6 KNTC1 KRAS LAMA5 LCN2 LINS1 LLGL2 LMBR1L LRIG1 LRRC27 LRRC66 LRRCC1 LSM14A LXN LYPD5 MANEA MAP3K20 MAPK15 MAPK8IP3 MATN2 MBD3 MBD6 MCAM MCEE MCL1 MDH2 MEF2A MEGF6 METTL21A METTL6 MGA MGP MMP7 MRPL58 MRTFA MTA3 MTARC2 MTERF3 MTG2 MUC2 MUC20 MUC4 MYEOV MYH11 MYO5B MYO7B NAALADL1 NBR1 NDUFB11 NEBL NECAB3 NECTIN1 NELFCD NHSL3 NME3 NOP53 NOS2 NPNT NSMCE1 NSUN2 NUDT6 NUSAP1 OAS3 OAZ3 OCIAD1 OPLAH OSCP1 OSGEP P3H1 PAK6 PAXIP1 PCDHB14 PCSK4 PCYOX1L PDCD6IP PEX2 PFKL PHF19 PHYH PIGR PITPNC1 PLCB4 PLEC PLEKHM2 PNISR PODXL POGZ POLR1G PPM1F PPME1 PPP2R3C PPRC1 PRC1 PSMG4 PTP4A3 PTPN13 PTPRK PUS7 PYGB QPCT RAB11FIP4 RANGAP1 RASAL1 RBM19 RBMX RETREG2 RGL3 RGS11 RHPN1 RIN1 RMP64 RNF123 RNF130 RNF135 RNF207 RNF6 RPL23 RPS2 RRP7A RUBCNL SAXO5 SCYL1 SDC3 SEC22C SEC31B SEH1L SEMA4B SERPING1 SETDB1 SGMS1 SGSM3 SH3BGR SH3TC2 SH3YL1 SHC2 SIRT5 SIX5 SLC25A22 SLC27A3 SLC31A2 SLC3A2 SLC50A1 SLC7A4 SMAP2 SMC2 SMURF2 SNX20 SPAG4 SPTBN2 SPTBN5 SRCIN1 SRPX2 STK11IP STK16 STPG3 SUMF2 SYVN1 TAF1 TAF1B TASOR2 TBL2 TBL3 TBX3 TBXAS1 TECPR2 TEKTIP1 TEPSIN TGFBI TGIF1 THBS3 TIMMDC1 TINAGL1 TLE1 TMC4 TMEM102 TMEM161B TMEM204 TMEM259 TMEM44 TMEM45B TMPRSS3 TNRC18 TPSD1 TRIM41 TRMT1 TRMT11 TRPT1 TSC1 TSPAN5 TTC21B TTC22 TUT4 TXNRD3 UBB UBQLNL UBXN11 UNC5C UPF3A USP35 USP40 UTP14C VMAC VPS13C WAPL WDR19 WDR25 WDR90 WDR91 WNK4 XPO5 ZC3H3 ZDHHC5 ZNF177 ZNF185 ZNF559-ZNF177 ZNF579 ZNF703 ZNF782 ZNF823 ZNF837 ZNF85 ZNF875 ZUP1
Column: pone.0153933.s001.xlsx-WTS-adenoma_samples-First_Batch-Gene
Caption: distinct mutational signatures regardless of adenoma histopathology, location, or adenoma size (Fig 1C and **S1 Dataset**)  Somatic mutations in adenoma samples.(XLSX)  Click here for additional data file

Genes (58): ABCB8 ABCC3 ACOT9 APLF ARFRP1 ARSD ATF6 ATG2A ATP5MC2 BIN3 BIRC6 C2orf76 CALM2 CCDC137 CDH11 CDHR1 CEP57 CMTR2 COL3A1 CWF19L1 DCP1B DLAT DUS3L ELN FBXO11 GCNT2 HAVCR1 HHAT HJURP LAMA5 LCN2 MAP9 MINK1 MMP15 MYB NAALADL2 NAT2 NCKAP5 NOC3L NSUN7 NUP210 PEX10 PRR12 PRRC2B RASSF4 RBBP8NL SCAF1 SDK1 SPIRE2 TMC8 TRAF3 TRMT2B UBR4 UTP14C VN1R1 ZC3H4 ZNF451 ZNF880
Column: pone.0153933.s001.xlsx-WTS-adenoma_samples-2nd_Batch-Gene

Paper: PMC4839765
